Source: Rummagene, which extracts columns of genes from supplementary tables. Genes are given as human symbols even where the study used another organism, and not in the table's order.

Genes (7): BRAF, CDK6, MET, MYB, MYC, PDGFRA, PTCH1
Column: 401_2024_2792_MOESM1_ESM.pdf-0-Unnamed_14

Paper: PMC11371860
